Source: Rummagene, which extracts columns of genes from supplementary tables. Genes are given as human symbols even where the study used another organism, and not in the table's order.

Genes (117): GPT ADM TNF NOS2 ACTA2 BSG SLTM CCL5 IL5 ZC3H11A CCN2 CDK2 MMP13 KLF2 CXCL12 AGTR2 IL4 HILPDA ZFP36 APOC1 ZNF117 CCNA2 UMPS CCNE1 NFKBIB DLG1 VEGFA CYP2B6 CYP17A1 TPI1 FJX1 VASN NR4A1 GOT1 ERBIN MIMS1 NDRG1 MAPK1 MMP9 HSD3B2 REEP3 IL1B DUSP10 CCL2 ICAM3 CYP3A4 ADIPOQ APOC2 GEM NR4A3 BZW1 GSTA2 DNAAF2 ITGAV TIMP1 ADAM9 MB21D2 TMEM177 SLC27A1 ANGPTL2 SLC2A3 ZNF681 CD36 IL13 COG8 CCL11 AJUBA DGAT2 PPARG PTGS2 FABP4 APP ANGPT2 HNRNPDL ATF3 CDKN1C SLC2A14 PPARA CCND3 GEMIN4 ICAM1 RANBP2 ABCB11 SERPINE1 RPUSD2 BACE1 CDKN1B RETSAT RELA CPT1B CRYAB VCAM1 AMOTL2 APOB MXD1 THBS1 ANKRD37 RICTOR INS IFNG RORC DGAT1 CXCR4 NPHS1 HSPA1L ID2 RB1 GSTP1 CTNNB1 APOC3 CYP2C8 TGFB1 CDKN1A ST3GAL1 LITAF CCNB1 SCNN1G
Column: pone.0053522.s003.xls-Sheet1-Dataset_S3_Antidiabetic_drug_interacting_genes
Caption: Antidiabetic drug interacting genes. This table provides list of genes which interact with antidiabetic drugs pioglitazone, troglitazone, rosiglitazone, metformin, tolbutamide and glyburide. There are 121, 172, 518, 76, 17 and 23 genes in these lists, in that order. The gene lists were retrieved from Comparative Toxicogenomics Database (CTD).(XLS)  Click here for additional data file

Genes (162): CDK1 PPARGC1A ABCC3 HAGH CYP2C19 SKP2 TXN CYP3A4 RB1 EGR1 APP ACTN1 ZC3H11A ALOX5 CXCR4 SOD2 ERO1A DUSP10 MPO ATF3 FN1 GEM CYP3A5 SEMA6B DNAAF2 MAPK1 SLTM GSTT1 INSIG1 CCNB1 ABCB4 ZFP36 RAF1 CD36 NOS2 HSD3B2 THRA SREBF1 FABP1 ST3GAL1 ABCB11 AMOTL2 CDKN1B COG8 ADAM9 LPL PPARG EDN1 GSN CCNE1 CPT1A NFE2L2 NR4A1 AJUBA LEP GSTP1 CCND1 GADD45A ADM NDRG1 CCN2 ERBIN CYP2B6 ZNF117 ADIPOQ ZNF681 GSTA2 ID2 SULT1A1 TNF CYP2J2 UGT1A10 NR1I3 CEBPA CYP2C8 CCND3 RUNX2 SLC2A3 CCNA2 MIMS1 INS CCL11 PTGS2 RANBP2 ADIPOR1 TGFB1 PPARA CRYAB ABCG2 HNF4A IL1B SULT1A3 BAX LITAF DLG1 KLF2 CYP17A1 CDKN1C FABP2 IL6 SLC5A5 ZNF366 HILPDA UMPS CYP2C9 AGT TNFSF11 NR4A3 UGT1A1 CTNNB1 CFD MXD1 ITGAV VEGFA ANGPTL2 PCNA GSTM1 E2F1 CDK2 PARP1 CDKN1A COL10A1 BGLAP TMEM177 GEMIN4 CYP3A7 HSPA1L BIRC5 COL1A1 FJX1 CCL2 CASP3 HNRNPDL REEP3 VEGFB RXRA TPM1 FASN SLC2A14 MB21D2 GLO1 ODC1 BZW1 CDH1 MAP2K1 NR1I2 TP53 BCL2 SP1 ACTA2 VASN IL5 ANKRD37 RICTOR CREB1 INSIG2 TGFA MAPK3 FABP4 RPUSD2 TNFRSF11B AKT1
Column: pone.0053522.s003.xls-Sheet1-Unnamed_1

Genes (491): IL1R1 ACADL SLC12A1 MTOR ICAM1 LITAF PLIN2 AQP2 ACADSB PLK2 COL5A3 CELF2 MFAP5 IL18 ARHGAP5 AGPS CYP2C8 EHF IL5 CYP17A1 DHRS9 KIFC2 PYGM MAPK3 CXCL12 LIPA GBP2 SCARB1 RORC KLF4 CCND3 FKBP5 RETSAT CD86 MGLL AGPAT4 STUB1 IL1B PPARD SLC4A4 MDH2 IFNAR2 GALK1 DNAJC5B BAG2 TGM2 RAP1GAP MARCKS LIFR CNN2 ANGPTL4 AGRN DNAAF2 ADIPOQ CDH13 ADRB3 INS CXCL8 UCP2 GSTT1 KLF5 ALDH1A2 HIPK2 TBC1D2 RB1 CDKN1B BAX APOC3 ELOVL3 SFRP2 CSF1 IL10 MAPK4 RGS2 KLF2 ACSL1 CD36 CTTNBP2 GSTA2 IGF1R EPHX2 MXD1 PDK4 NID2 HSD3B2 CCNB1 SCD GYS2 GPD1L EGF AJUBA FAR2 CDR2L CAV1 PTGS2 ETFDH RANBP2 ERBIN SREBF1 CDK4 FASN RPS6 GEM IFIT1 FDPS TPM1 NCF1 CYP2D6 RAB15 RAC1 GYG1 PDLIM4 ITGAE TIMP3 SIRPB1 SLTM FBXO15 CCNA2 MAP3K6 CPT1B IPCEF1 LCN2 CCND1 FAS SLC27A1 ABCA1 PDHA1 FABP4 CXCL1 ENPP2 B3GNT4 IL6 TGFB1 ACTB AKAP12 AGTR1 ADAM12 ADAM9 POR ACTG2 LEP CFLAR LPL QPRT CD80 ETFA APP ATF3 CLEC3B DGAT2 RARB ORM1 ZC3H11A ACSL4 HMOX1 PFKM ETS2 ORM2 NCF2 CRKL G6PC1 TPI1 GABARAPL1 GOLGA8A RHOBTB3 CRYAB MGAT4C EDN1 HSPA1L NUDT7 RPS6KA4 SLPI EML4 HSPA9 OLR1 TIMP2 EIF4EBP1 TP53 PTP4A1 AJAP1 IGF2R NFKBIA PLBD1 RAB20 GNAI2 METRN PPARGC1A TNFSF12 ESR2 CXCR4 CD40 ACTA2 SLC2A3 CCN5 UGP2 CD300A MMP16 TBL1X CCNE1 PHETA1 CD300LB RBKS IGFBP5 IL10RB SOD3 ADA CS REEP3 SGK1 CCL17 PLXNA2 TRPM6 SERPING1 BECN1 DUSP10 GSTA4 SDC2 CALML4 IGF1 EMP1 CYP2B6 ABCC9 HMOX2 APCDD1 THBS1 RASA3 INPP5F VCAM1 IL12B PHLDA2 CD1A MGST1 SOCS3 ACADVL MAP4K1 RRAS ADIPOR2 TUBB2A DLG1 FZD2 HLX CYP3A4 GDF15 IL13 NOS3 PRAM1 PPARG ICAM3 TOB1 RPIA TNF BGLAP COL3A1 PPARA MT-CO2 RDH10 PLTP ATP2B1 TNS1 ACO2 ADRB2 PCNA GPC1 VCAN LDHB FBN2 ANXA6 ANXA3 MBP FGFR2 FABP1 DMPK ARG1 FMO3 ID2 IGFBP3 SLC2A4 LIPE OMA1 TPM3 HSPD1 FDX1 CEBPB GUSB CASP3 NRIP1 GADD45G PTEN AQP8 CCL5 ETFB AGT SP1 FN1 SPP1 PLAT PCDH7 CDC42 MYORG TMEM177 GEMIN4 THBS2 ACTC1 DCSTAMP HILPDA CCL2 LILRA1 GFAP HP HMGCR UCP1 LAMB1 GOT2 CDO1 GSK3B RFXAP ELOVL6 CTNNB1 PON2 CAV2 CREB1 TIMP1 TUBB3 CACNA2D1 HADH PLA2G2A SULT1A1 CHRNA4 ADM GUCY1B1 SLC26A11 MAN1C1 RBP1 BMP4 FSCN1 ABCG1 EMB CD1D REPS2 COL6A3 OGN ST3GAL1 EDNRB PNPLA2 MMUT ABCB11 LAIR1 HSD11B1 CSN2 SFRP1 CDH1 ZFP36 FOXO1 TAGLN MIMS1 IL1RAP FUT7 CEBPD NPPA SPHK1 PLSCR2 HNRNPDL RXRA WNT10B PAPSS2 DNAJB9 BCL2 SOD2 VEGFA SLC12A2 GCLC SELE COL11A1 ACADS GK AHR DECR1 APLP2 DMWD DHRS3 STAT3 TMEM14A FJX1 ZNF117 OMD CD300LF AMOTL2 SLC2A14 CAT TUBA1A TNFRSF10B DGAT1 ANGPTL2 HK2 YWHAH XDH DCN LPIN1 ZNF681 CCND2 NR1H3 LIPC PALD1 TEAD4 CCN2 IL33R THBS3 LRP11 IDH3B NAMPT PRKCA GAS2 ZBTB7B COX7A1 CX3CL1 CDKN1A IL4 GPAM PDLIM2 NOS2 FGF7 PER1 LBP IDH1 CDK2 KIAA0040 ADAMTS1 CP CARD14 BIRC5 LAMP1 NDRG2 MOG DLD RFLNB COL1A1 MSMO1 RELA BZW1 CDKN1C CCL7 SLITRK4 CALCRL GSTP1 SQLE NDRG1 CCL11 IRS2 COG8 LELP1 CYBA RICTOR TBL2 FMO1 VASN SELPLG PLPP3 MAPK1 H2BC5 CRP GAS6 RPUSD2 HNF4A MB21D2 NR3C1 IL12A PCK1 SERPINE1 NPPB COL4A1 PDGFRB ALDH2 CYCS SNAI3 LGALS1 RPS6KB1 XIAP ANKRD37 TACSTD2 UMPS RUNX2 VEGFD ITGAV CCR7 FBXO32 CXCL5 WFS1 PTGIS CEBPA PRKAA1 TNFRSF11B
Column: pone.0053522.s003.xls-Sheet1-Unnamed_2

Genes (73): CCL2 AKT1 TNF MAPK3 RUNX2 CXCL8 CCNG1 SLC22A3 FBP1 HRH2 MAPK9 SEPHS2 PRKAA2 KRT80 ATM FABP2 BAD FASN ACACB PPARA PPARG CASP3 NOS1 NR1I2 JUND INS ADIPOQ MAPK10 SLC22A1 SLC22A2 CYP19A1 CCNE1 BAX SLC2A4 CYP3A4 STAR BCL2L1 ACTN1 CRP STK11 CASP7 CYP1A2 CYP11A1 PRKAA1 DUSP4 ABCC9 BCL2 G6PC1 CPT1A GSN IL1B SLCO1A2 BRD2 TGFB1 MAPK1 PCK1 SELENOP IRS1 HMOX1 CEBPA MYC GSTP1 ACACA PRKCZ VWF HNF4A EGR1 CCND2 GADD45A IL6 PLAT GCG RELA
Column: pone.0053522.s003.xls-Sheet1-Unnamed_3

Genes (15): TP53 ALB RB1 CYP2C18 CDKN1A CCND3 GJA1 MKI67 UGDH CCND1 KCNJ11 CYP2C8 ABCC8 CYP2C9 CDKN1B
Column: pone.0053522.s003.xls-Sheet1-Unnamed_4

Genes (22): ABCC8 CFTR CASP3 TNF SLC6A3 CYP1A1 CYP3A4 ABCB11 IL1B ABCC1 KCNJ8 LYZ KCNJ11 ABCC9 INS IRS1 TH KCNK18 IFNG NOS2 AHR IL12B
Column: pone.0053522.s003.xls-Sheet1-Unnamed_5

Genes (18): ALB TNF CAT BCL2 NCF1 IL1B TNFAIP3 HMOX1 ICAM1 KCNJ11 GSR NOS3 CASP3 ABCC8 IL6 RELA SOD2 CDKN1A
Column: pone.0053522.s003.xls-Sheet1-Unnamed_7

Genes (39): POMC INS ABCB1 TNF MAPK1 CYP3A4 GDNF PRKCD SCARB1 GH1 PRLR ESR1 TGFB1 STAR NR5A2 DBH LHB VIP NGF DRD3 PCNA ATF3 HMOX1 PRL DRD2 GNAI2 NFE2L2 FSHB TGFA BAX CYP11A1 BDNF SOD1 VEGFA AKR1C3 MAPK3 STAT5A CTNNB1 NOS2
Column: pone.0053522.s003.xls-Sheet1-Unnamed_12

Genes (12): CCL2 NPY CYP2E1 FASN SQSTM1 SLC2A1 MGAM TNF LEP ADIPOQ SLC2A4 PPARGC1A
Column: pone.0053522.s003.xls-Sheet1-Unnamed_13

Genes (7): TNFRSF11B LRP5 TNFSF11 SOST GLP1R ACP5 BGLAP
Column: pone.0053522.s003.xls-Sheet1-Unnamed_16

Genes (549): PRKD1 CRIP2 CCDC85B SUB1 HNF4A MAGOHB SVIL TIAM1 FLNB MED24 CDC123 VPS26A PPP2CA RBM7 PTPN11 PTPRS CHUK TELO2 CMIP RB1 ACHE SH3BP2 PSMD13 RPS6KB1 RABEP1 ZBTB16 NR2E3 NR2C2 PPARGC1A PSMD12 EP300 TNFAIP3 AKT1 KCNE1 AP3D1 CENPE HDAC9 KAT2B TP53INP1 TCF7L2 SIRT1 SIRT4 PSMC3 RAD50 RAD51D NPM1 NR2F1 HDAC1 CCND1 GADD45G KLF14 KIF11 SNCG FABP1 SPRY2 MDM2 NCK2 SNRPA1 PIAS3 USHBP1 FCRL3 EGLN3 UCHL1 NPPA SF3B3 CBL AKAP9 BCL11A NLK ACTB TLE5 MSX2 PABPC4 RPL11 IKBKB ANK1 AURKA FTO DCD CD22 CD81 FN1 SYVN1 ANXA6 MDM4 IRS1 PSMD6 PSMB5 SNAP23 FCGR2A MAFF VAV1 NCOR2 CD79B PCK1 ZBTB20 CALM3 EZH2 TRAF6 TUBG1 MYC SUMO2 FLNA IFITM1 CTSB ARHGAP5 MS4A2 CRMP1 RBMS1 CR1 FCER1G NOTCH2 CTNNB1 ING1 CD19 MED1 ZBTB9 IFIH1 WWOX ZNF496 MCM6 EGFR CDKAL1 IGF2BP2 NCOA1 JAK3 MTR PSMD3 HNRNPA2B1 RAC3 PPARGC1B NCOA2 VHL AP3S2 PRKAR2A PLG FHOD1 NEDD4 GTF2A1L CD2BP2 GAPDH CDK9 TESK1 CCN2 PNRC2 NR0B2 PSMA2 CSTB CDK4 CPSF6 MMRN1 SLX1B MED21 HSPA9 MED14 PPARG YWHAE ALK FOS CCND2 KAT5 FOXO1 ZBTB3 VTN XRCC5 LRIF1 EIF2B1 PTPN6 JMJD1C CREB1 MTA1 RPRD2 AP3B1 ARF6 PRKACA PLCG1 FYN PALM2AKAP2 KDR L1CAM PPFIA1 USP20 JAK1 PROX1 KCNQ2 PSMD4 PNRC1 LAT PSMD2 CDK6 HMGA1 F7 TTN ELP1 IGF1 CDX2 ZNHIT3 CDKN2A SREBF2 PCNA PRMT6 XPO1 PCBD2 SHC1 ZHX2 LAMTOR3 UCHL5 KDM1A WBP2 KIF4A GRIP1 HSP90AB1 SMAD4 RTF2 CRKL RHAG OBSCN RIN2 H3C1 PGF ATF6 RPS6KB2 JAG2 PSMA5 CAMK1D GPRIN2 SYK SAP25 SMAD9 NRIP1 SYN3 SLC4A1 SIT1 EPOR KHDRBS1 FTCD DNM2 PPP1CA IGF1R SIAH2 KRT20 UBE4B FAM219A PLCG2 CPSF3 DTNB PPP2R1B PRKCZ BCL6 ACLY STAT3 HUWE1 HPCAL1 AR CTBP1 POU1F1 KIF1A CDKN2B DAPK3 FGFR1 SYN2 PUF60 USP2 DAXX HDAC6 MAPK3 PTK2B PSMC6 CTTN DLL1 UBAC1 TUBB4B SOCS1 HIPK2 SMAD1 MBD3 CREBBP SYN1 NR1I3 PXN TESC NR5A1 WFS1 RUVBL2 PTPRD UBXN11 TRIM51 USP26 ARF1 ESR1 FGR COPS5 F3 KCNE2 SUFU RPAP1 PRKCD NFKB1 TRIP12 SMAD3 CD86 MAPK8 HDAC2 FCER2 SMURF1 PRKCA NCOR1 UBC VDAC1 PSMC2 SYMPK MAPK1 CD3E HNRNPK ITGB6 XRCC6 FITM2 HNRNPC TNK2 SPARC SREBF1 SLC4A3 MTOR SUMO1 SFN MED16 TUBA1C SLC44A3 MAML1 TUBB CDC42BPB KCNJ8 CEP126 CBLB ST6GAL1 SMAD5 ABCC8 PDGFRB RHPN2 KCNQ1 RXRA PRMT1 MAEA HUNK SERPINH1 THADA FKBP2 EXT2 MRPL58 BCL2 SLA JUP TGS1 ING4 RXRB SMARCA4 HDGF LYN AP3S1 PLSCR1 UBTF PPP1R9B PIK3R1 PSEN1 PSMC4 VDR SMARCC1 HNRNPA1 ZNF266 EDF1 UBE2I VEGFA JAK2 DAZAP2 POLR2B GPC1 PSMD11 USP14 CCNK MEPCE PSMD7 SFPQ PSMD14 GRB2 RND3 MYSM1 KRTAP4-12 TRAF2 EGLN1 TUBA1A EPHA3 MED17 YWHAH SRC PDCD6 UBE2A CNTN1 RELA RAF1 UBR1 DUSP9 SH3KBP1 JAG1 NFE2L2 GSK3B KCNJ11 TRIP4 CSF3R APP PEPD NISCH SDHB NFKBIB PTPN1 NCOA4 CR2 RBPJ PIK3R3 EGLN2 JAZF1 ITGB2 YWHAZ CPSF7 CD4 IFNA1 CIT AP3M1 IRS2 ADAMTS1 KIF23 PML TRIM37 PSMC1 IGFBP7 SPTA1 GOLGA3 PLXNB1 CALM1 PCBD1 SP1 GRB14 PAG1 IGF2 HDAC4 NOS1AP BARX2 HSP90AA1 CCDC90B EEF2 HNF1B CPSF1 RBM43 NR0B1 MECP2 TNKS2 SF3B1 MYL12A CHD7 SETDB1 CHD4 FBN1 SNRPB PABPC1 HSPA8 PLS1 TRIM24 HDAC3 FAM107A TOP1 HSPA4 POLA1 GLIS3 CEBPB MAGEA11 SPTB HDAC5 TCERG1 SF3A1 STK16 CCNG1 SRR NR1H2 ACTN4 PAAF1 PIK3CA TFAP2A ATF1 PARP1 NUDT21 SNRPA DCTN1 PTK2 MED7 NCOA6 SERTAD1 DNTTIP2 PPP2R1A PIAS1 ROCK1 PRC1 FHL2 WDR33 ACTG1 COL1A1 MTA2 PSMD10 CD72 LCK ZFAND6 PSMD1 YWHAB MAPK6 PSMC5 TP53 E4F1 PSME3 GRB10 BCL2L1 NCOA3 HNF1A ZSCAN1 EIF6 PSMD8 HMG20A IDE CD79A INSR ZBTB5 FIP1L1 PLEKHA8 NEDD4L NUBP1 CPSF2 LPIN2 NRP1 MED23 YY1 HHEX PIAS2 HMGA2 CEBPA LDHA WIPF2 POLR2A ADAMTSL4 ARPC3 SIRPB1 RYK UBE3C
Column: pone.0053522.s002.xls-Sheet1-Unnamed_1
Caption: Genes in the total interactome and T2D interactome. This table lists all the genes that constitute the total interactome and the direct interaction network of genes reported in T2D GWASs at p value cutoff of 10−5. These genes are 14,306 and 561 in number, in that order. The interactome data for Homo sapiens in BioGRID was used in combination with the visualization tool Osprey to retrieve gene lists.(XLS)  Click here for additional data file

Genes (46): THBS2 TNC MGP IL6 FOS ADCY1 GPNMB CTSK BCL2L1 NRAS PRRX2 CDKN1A COL1A2 RAF1 ACAA2 TUBA1C RAC2 MYC FYN TCF7L2 SRC GAS1 AACS CD44 ACADS CREBBP AKT2 TUBA1A ZBTB16 CXCL8 AEBP1 ALDH2 GRB2 DECR1 ITGB5 ECHS1 TFG CSNK1D RAC1 ETFDH CDC42 COL1A1 CASP8 ACACA JUN AKT1
Column: pone.0053522.s005.xls-Sheet1-Dataset_S5_ABI_gene_expression_assay_IDs_used_in_qRT-PCR
Caption: ABI gene expression assay IDs used in qRT-PCR. This table lists ABI gene expression IDs and the corresponding gene symbols used in qRT-PCR analysis. There are 48 IDs including that corresponding to the endogenous control 18S rRNA.(XLS)  Click here for additional data file

Genes (46): RBM43 RND3 PRC1 TP53INP1 PTPRD THADA KLF14 KCNJ11 HHEX GLIS3 BCL11A SPRY2 SRR TSPAN8 FTO C2CD4B GCC1 IDE CDKN2B CDC123 SLC30A8 AP3S2 CDKN2A IGF2BP2 FITM2 KCNQ1 ZFAND6 MTNR1B ARAP1 IRS1 C2CD4A CAMK1D PAX4 ZBED3 ZFAND3 HMG20A LGR5 R3HDML CDKAL1 JAZF1 PSMD6 DUSP9 HNF4A MAEA HMGA2 TCF7L2
Column: pone.0053522.s001.xls-Sheet1-Dataset_S1_Genes_reported_in_T2D_GWASs_at_different_levels_of_significance
Caption: Genes reported in T2D GWASs at different levels of significance. This table lists all the genes that are reported in various GWASs for T2D at p value thresholds of 10−8, 10−7, 10−6 and 10−5. There are 46, 62, 71 and 93 genes in these lists, in that order. The gene lists were retrieved from the catalog of published GWASs made freely available by NHGRI.(XLS)  Click here for additional data file

Genes (60): ADAM30 NOTCH2 GLIS3 HNF1A CDKN2A JAZF1 CDKN2B C2CD4B LGR5 HHEX TCF7L2 RBMS1 KCNK16 PEPD WFS1 C2CD4A IDE ITGB6 FTO KCNJ11 TSPAN8 ANK1 THADA ST6GAL1 SRR BCL11A GRB14 VPS26A PRC1 KCNQ1 MAEA FITM2 CDC123 GCC1 ARAP1 IGF2BP2 PAX4 PSMD6 KLF14 RND3 ADAMTS9 ZFAND3 ZBED3 HMGA2 TP53INP1 HMG20A CAMK1D IRS1 AP3S2 DUSP9 R3HDML MTNR1B SLC30A8 PTPRD HNF4A SPRY2 SDHAF4 ZFAND6 RBM43 CDKAL1
Column: pone.0053522.s001.xls-Sheet1-Unnamed_1

Genes (68): FITM2 RBMS1 IGF2BP2 ZFAND6 KCNJ11 JAZF1 PSMD6 IDE C2CD4B HMG20A MAEA ANK1 SLC30A8 SYN2 HHEX GCC1 TCF7L2 LGR5 KCNQ1 WFS1 VPS26A SDHAF4 WWOX RBM43 DUSP9 DCD SRR RND3 ITGB6 C2CD4A ZBED3 HNF1A BARX2 PPARG PRC1 BCL11A MTNR1B PCNX2 ZFAND3 HNF4A CDKN2B CDC123 NOTCH2 KCNK16 TMEM45B ADAMTS9 CDKAL1 R3HDML ADAM30 CDKN2A IRS1 CAMK1D ARAP1 FTO CMIP HMGA2 PAX4 GLIS3 ST6GAL1 GRB14 TP53INP1 AP3S2 PEPD TSPAN8 PTPRD SPRY2 THADA KLF14
Column: pone.0053522.s001.xls-Sheet1-Unnamed_2

Genes (82): KLF14 SYN2 MAEA PLS1 C2CD4B SLC30A8 R3HDML GRB14 AP3S2 ACHE RND3 ITGB6 CR2 LGR5 PALM2AKAP2 CDC123 PTPRD KCNJ11 WWOX KCNQ1 CAMK1D DUSP9 PEX5L MTNR1B ZBED3 TP53INP1 JAZF1 IDE PRC1 TSPAN8 ADAMTS9 PEPD CDKN2B GLIS3 CMIP PSMD6 NOTCH2 BCL11A CDKN2A LPIN2 TCF7L2 HUNK ARAP1 VEGFA IGF2BP2 HMGA2 PPARG ZPLD1 HNF1B DCD KIF11 GALNT18 ZFAND3 CDKAL1 PCNX2 RBMS1 C2CD4A HHEX SLC44A3 FTO IRS1 SDHAF4 THADA KCNK16 F3 FITM2 SPRY2 ANK1 ST6GAL1 WFS1 HNF1A RBM43 HNF4A TCERG1L ADAM30 HMG20A ZFAND6 BARX2 VPS26A TMEM45B SRR SYK
Column: pone.0053522.s001.xls-Sheet1-Unnamed_3

Genes (97): CCN5 NBL1 GRB10 PIEZO2 CCDC3 SLC25A34 COL1A1 STX2 AEBP1 RFX2 PDE5A ANGPTL5 CD44 MYF6 C14orf132 CFH JAM3 CTSC ATXN7L2 CRIM1 ABI3BP GAS1 RADX TNC FSD2 GALNT16 ENC1 DDIT4L SLC16A10 SORBS3 CD151 POPDC2 MXRA7 TMEM98 AHNAK2 ABLIM1 GOT1 COLEC12 FBLN1 CA12 GPNMB SPHK2 ACTC1 FHOD3 CTSK NT5C3A RECK FAM50B SFRP2 ZKSCAN1 CKMT2 MYH7B COL1A2 TNMD HADHB CTHRC1 LPAR1 SMYD2 ANGPTL2 AMOT ARAP2 KCNN2 S100A6 ALPK2 ZHX2 CASQ2 THBS2 JPH2 STK39 FRMPD1 PAMR1 IP6K3 PRRX2 CCDC80 ITGB5 DNALI1 MYOD1 ACTG2 PCYOX1 ZFPM1 LEPR COL7A1 KIF1B RRP12 XIRP1 OMD ADPRHL1 VEGFA BGN HBEGF GADD45G PDLIM5 CPXM2 OLFML2B BEX2 MGP PUDP
Column: pone.0053522.s004.xls-Male_SM_adjusted-SYMBOL
Caption: Up- and down- regulated genes in T2D patients compared to nondiabetic controls. This table lists genes that showed up- or down- regulation in genome-wide expression analysis in various tissues in male and/or female T2D patients. Lists of differentially expressed genes in male skeletal muscle, female subcutaneous adipose, female visceral adipose and male visceral adipose are given for both adjusted and unadjusted Diff score cutoff of ± 13 which corresponds to a p value of 0.05. At adjusted significance level, there are 46 up- and 62 down- regulated genes in male skeletal muscle, 200 up- and 994 down- regulated genes in female subcutaneous adipose, 1659 up- and 403 down- regulated genes in female visceral adipose, and 113 up- and 89 down- regulated genes in male visceral adipose. At unadjusted significance level, there are 773 up- and 3625 down- regulated genes in male skeletal muscle, 1175 up- and 2929 down- regulated genes in female subcutaneous adipose, 3713 up- and 1500 down- regulated genes in female visceral adipose, and 2043 up- and 1191 down- regulated genes in male visceral adipose.(XLS)  Click here for additional data file

Genes (94): PCYOX1 NBL1 CASQ2 AMOT AEBP1 SORBS3 NT5C3A CTSK IP6K3 FBLN1 SMYD2 GRB10 CTHRC1 ATXN7L2 SFRP2 CCN5 TNMD CPXM2 MGP BGN THBS2 ALPK2 PRRX2 MYF6 CTSC CD44 DNALI1 RECK LEPR CA12 DDIT4L ENC1 PUDP S100A6 PDE5A CCDC3 GAS1 FSD2 JAM3 ZHX2 ZFPM1 KIF1B KCNN2 ACTG2 OLFML2B GADD45G ANGPTL5 CCDC80 COL1A1 CRIM1 JPH2 ARAP2 COL7A1 TMEM98 PIEZO2 SLC16A10 SLC25A34 ZKSCAN1 ITGB5 MXRA7 STX2 GOT1 FRMPD1 ACTC1 HBEGF BEX2 PDLIM5 ABI3BP PAMR1 ADPRHL1 COL1A2 GPNMB COLEC12 SPHK2 XIRP1 STK39 GALNT16 ANGPTL2 CKMT2 RRP12 LPAR1 OMD FAM50B FHOD3 MYH7B POPDC2 ABLIM1 TNC HADHB CD151 VEGFA RFX2 CFH MYOD1
Column: pone.0053522.s004.xls-Male_SM_adjusted-ILMN_GENE

Genes (1012): HCAR3 CEP68 PRKCD LEMD3 ZUP1 VPS13D ARID4B CXXC5 HLA-DOA MAP3K7 STRN4 EXO5 NBL1 PKN1 RLIG1 LDOC1 PLVAP RBM20 GBP4 PTGER2 ACAT1 BLCAP TAOK1 NAB1 ATG10 RGS3 ZNF275 NSL1 SPOP NNT FUT6 AGRN CLOCK DUSP1 TIMP3 USF1 PSMD1 CCL22 NR5A2 SUSD2 TRAPPC9 TATDN3 SAP18 FERRY3 ABHD6 SRC ASAP2 NEDD9 NET1 SEC62 ZNF830 SPTBN1 SOBP ZNF23 RAVER2 CPLX1 AIF1L TERF2 NR1D2 DCSTAMP BRWD1 PSMB8 FOXD4 RBFOX2 EML4 ENPP2 STXBP6 GINM1 ACTN4 ZNF654 WNT11 HOXA6 PLEKHA1 NMT2 ARHGEF6 VEGFA SPRY4 CHST3 RRM1 PAAF1 PTGES MTRR ITGB1BP1 SLC6A16 INHBB PLAUR DYRK2 CES2 CEBPG DNAJA2 ATP6V1B1 C1QTNF3 CNST TPGS2 TSC22D1 SELE JAM3 CHMP2B CHURC1 PELI3 PPM1K CREB1 ITGB5 BAX CCDC34 DIP2C UPF2 SEMA3E TSEN15 CTSF ZNF589 NPR3 RASSF6 CYGB APH1A SORBS1 CDV3 GPATCH4 MPDZ KIFBP GABARAPL1 WDFY1 RHBDL2 NDST1 IL15 BBX ABTB3 TENT5C SMAD7 CCDC178 LRBA METTL21A CFAP298 TERF1 HOXC4 HLA-E KLF10 PLEKHB2 PTTG1 GNB5 COBLL1 RAMP2 AOX1 HLA-DRB4 MDK SH3D19 SNRK EFEMP1 CHD8 DNALI1 ABHD10 SORBS2 LILRA3 EXOC1 ALCAM SSTR2 FBP1 RPRD1A OAF HTR2B SPIN1 HEY1 LIMS1 GPC4 PHACTR3 CCDC3 ADRM1 POLR3A ZNF69 NAXE LAMA2 ZNF641 CCDC170 ZNF562 IWS1 ID1 PCDH17 CDKN1A EIF2AK2 FAM111A GCA MN1 NMNAT2 CLDND2 ZNF302 GBP5 GSDMA SKP1 ITSN1 CSE1L FOSB CDC42BPB APP C1orf198 INF2 PBX3 PCDH7 AKAP12 SLC5A6 MSRB3 SMAP1 KCNB1 LZTFL1 AKR7A3 LHX6 PISD ARHGAP24 CD74 FBXW4 SCIN AKAP11 CHCHD2 USP13 PML PPP2R5A TBC1D32 PTH1R CHMP4B LHFPL2 RHOBTB3 DHDDS NFX1 NTN1 PGGHG TIPARP JUN RC3H2 TAF1 RO60 SDHC DDX18 ING3 ZNF763 GLUL JUNB C17orf75 BHMT2 F2RL3 NFIC AAMP MARK1 OSBPL10 SFRP4 ASF1A AXL OSTM1 FBLN5 DCUN1D1 TIMM22 ELF2 PLPP1 RBP7 MOGAT1 NUDT14 AP2B1 MAGEB2 ZNF462 SLFN13 TEX2 ZRANB2 CYP4V2 SLC2A3 CARD8 KCNA5 IFT57 USP14 GDPD5 EID2B SCRN1 SCARA5 TTC19 WDR48 DDX19A TCEA2 WNK1 SLC35B3 IFI44L PLCD3 ATF3 HLA-DQA1 CCN1 HMGA1 SIVA1 TUT1 OGA SNX5 MPZL1 ELL2 SCML1 GPR160 IER2 SLC46A3 TUBA1C MCL1 LMOD3 DNER PDE2A CORO1C PNPLA2 PHLDA3 ESYT2 PNO1 POSTN PRPF31 SMAP2 CAST APCDD1 ARRDC2 PTPN4 MECOM LIPT1 ZBTB33 KIAA1671 SLIT2 TULP4 CRYZL1 CXCL10 C2CD4B CCDC77 PPIG ATN1 CFAP300 CTSG POFUT1 ISM1 ZNF75D TM4SF19 CLEC4F B3GLCT ANGPTL5 BLZF1 SUPT16H SERTAD3 GID4 CLEC3B DHX58 PLA2G7 ADCY1 EGR2 CSNK1D LDLR SNX19 RDX CPT1B UPF3A ZFP36L2 SLC29A1 MAT2A LIPE LRATD2 TDP1 UVRAG KCTD20 MYC PAFAH2 ZNF514 TSC22D3 EPDR1 HDDC3 GAS2L2 PKP4 FAM222B IQCN LRRCC1 PLXNB1 PMEPA1 SQLE NTN4 STAT1 NRIP3 ARID5B ZNF415 CERT1 NDRG2 MBTD1 PNPT1 TRIM13 HLA-C ENDOD1 FAM171A1 MAMDC2 SRGAP1 GATAD2B ZCRB1 ERP44 BCR ARF4 PDE9A SCUBE2 SYTL3 PGA5 FLT3LG SMG7 CTSC ZNF385A PDZD2 CDR2L LBX1 ZNF83 CCNL1 SPIRE1 ISG20L2 SOWAHC GPER1 F2R BTN3A3 ZFP91 CFAP20 RNF170 BTN3A1 YY1 CCT6B PCGF2 ZNF565 CLIC6 SMIM14 EGFLAM NFIL3 MCOLN3 RAD23B APOD MEDAG ADAMTS1 PABIR2 NAPB ADAM19 GGPS1 WDR82 ZFP36 ZNF318 HES1 AKR7A2 IGF2 NMB MATK CRIPT XRCC2 GSTM5 ALDH4A1 QPRT ETFDH GPR4 CNTNAP3 PACS1 CCDC121 PHLDB1 TTF1 FAM234A CREB3L2 FLNB FOS RAB29 TMEM131L CYBRD1 ANKDD1A NR4A2 HERC6 RAPGEF4 LRRC37B GPS2 ABCE1 PAM TIPE1 CPXM1 ZBTB43 LATS2 HYPK ARHGAP21 CNOT7 TWIST2 NAMPT FEZ2 RXYLT1 KPNA3 CXCL14 RUNDC1 NINJ2 ECPAS SRFBP1 CWF19L2 ODF2 GNG2 KIAA0040 SOS1 TAF15 INKA2 SOCS3 BARD1 CD34 TCF4 PPP1R15A KDSR SIRAL2 AXIN2 RHBDD2 PLAC9 ZNF136 ACTA2 NT5DC1 RAB6A SLC40A1 KIAA0408 STC2 ARL16 NFAT5 SEMA4B ST3GAL5 ARMC1 CALD1 CYP2U1 ABCG1 LMO4 BMP6 TSHZ1 SNRNP200 MFSD11 AFF3 ZNF503 RTL6 CEP112 PLAAT4 MAPK8IP1 SLC29A3 PPFIBP1 IGSF1 PDCD7 CLIP2 DORIP1 ARK2C API5 PRELP FYN MTCP1 RORA ACAA2 RBM12B NOSTRIN HACD3 ILRUN PI3 EML1 TRPC4AP YEATS4 ZMYND11 BST2 DPT CHST7 NOX4 ZNF423 SUGP2 DSN1 CDKN2B RNF5 ZC3H7A ARID5A GPBAR1 CES1 GOLGA1 RPS26 NDRG3 FOXD4L1 STON1 BBS1 TACC2 TRIM6 ANGPT2 TRIB2 TJP1 KLHL42 OPTN HTRA1 CSF2RA ZNF211 AR PDCD2 HLA-F LEP SFRP2 EGR3 ANKRD28 DNM1L UBXN2A NUP188 BCL7C GALNT3 TPSAB1 CDRT4 ARL14EP SPACA9 ACSL5 LST1 PPID TRARG1 NFIX NFKBIZ ZKSCAN1 RYK CBFB LHCGR RHOQ SLC35E1 KRIT1 G3BP2 LRP1B PTGS2 C19orf33 AP1G1 PGA3 FAM184A C1orf115 RCAN2 HMGN5 MPL AKR1C3 NRDE2 HOXB7 FLRT2 BTG2 CXCL9 PTPRA DTX1 CCN5 ZNF260 NCAPD2 SDAD1 CCN2 N4BP2L2 CEP19 CIAO1 SRGN MAPRE3 KLHL5 GNB4 CLC FAR1 NUAK1 RECK VHL JHY ABCA6 EIF5A CMKLR2 PCED1B C2CD2 PHAX ICAM3 NDNF ZNF394 EDNRA TFIP11 PPARG MCM6 ALDH5A1 ENAH MGP KDM6B ACAP1 BORCS7 OSM TUSC2 ANO3 PTER HLTF PCDH19 ESPNL TPPP3 RFFL TRIP10 PLS3 DDR2 H4C3 TMEM245 MYL9 CREBRF TRIM52 XAB2 ZBTB20 PIP5K1C RBBP8 ARHGDIG C1QTNF5 ZNF324 TOMM70 DBT CNTNAP3B TCEANC2 REEP5 SPN SMARCB1 GUCY1A1 STEAP1 IL18RAP RNASEL IL17RD CTSZ PPP1R14A MBD4 KANK1 EGR1 SLC25A25 IMMP2L SELENOW PAQR3 HABP4 FMO1 MAP4K3 LIMCH1 RBPMS CCDC71 SGK3 ORC3 DDX23 ZBTB16 LRRFIP1 MRAS CXCL8 FAAH SPATA18 PRICKLE1 IFIH1 MB21D2 AHCYL2 TNFRSF21 THAP12 PAMR1 PFN2 TUBA1A ZMAT3 NEK3 FGF13 CEP44 NR4A3 ZNF827 ACTG2 WLS TBC1D24 ZNF577 CACHD1 DTNBP1 GOLGA6B SCPEP1 CITED4 KLHL18 LRPPRC GALM RNF149 SH3BP4 UNKL TNFSF15 ROBO4 KHDRBS3 TNFRSF10A NQO2 RUBCNL METTL5 TTC14 MAPT NAV1 FZD4 RGS5 TBX3 GCLM FAM53C ADO RGS16 SAMD4B SHROOM4 LRRN2 GALNT4 TAX1BP1 SPATA20 PCYOX1 TNPO1 FCAR PDGFB TFG SDCBP ABCA9 DUSP5 ALKBH8 FMO2 IDH1 TRIM38 HOOK2 ARHGAP20 FKBP5 FMC1 TGFBR3 DYRK1A CSF3R TIPRL RPL14 SON ANXA7 EEF1E1 PECAM1 ZNF234 MICU1 SHB ZNF182 HCFC1R1 PCGF1 COCH BMI1 TPP2 COA8 CYLD RGN SYNJ2BP MYO1C SOCS4 ARL17A TUBB1 RPS6KB1 ZNF160 MRPL2 GALK2 DMTN MOSPD2 ZNF91 SERPINB1 MCM3 DMGDH MAP3K6 IFNB1 ANKRD20A1 RPAP2 XPC SLC2A11 VPS13A TPM4 ERAP2 COX4I2 ZNF426 KRTAP21-2 CHRNA5 MAF1 GSN SPRED1 LEPROT SCARB1 EHHADH DDX17 GNG11 DNAJB14 GALNT15 CCL15 WFS1 ST7 ISCU VAT1 GOLGA8A DUSP19 LRP5 BBLN MAP4K5 MAP3K11 CBX5 OGFOD1 SLC35A3 TLE5 TFRC PTPRB IGFBP6 ZBTB40 RNASEH1 CYP26B1 MEOX1 GPX7 DSEL BMP4 BSG MYOC CLSTN2 CILP NAP1L1 CCDC191 ZC2HC1A WASHC5 POLR2C OAS1 TCF3 ATXN3 MACROD1 TGFBRAP1 C19orf12 GNA12 ANKRD37 ATOH8 HOXC9 HLA-DQB1 VPS13C ACTR1B CFAP74 MAGT1 UBD DDX60 TOR3A STS WARS1 DIXDC1 ZNF148 SMAD3 PRKAG1 TNPO3 ABCA7 TMEM178A NABP2 CLMP LAMA4 WDR73 TRAPPC3 DDIT4 MFHAS1 LEPR FCGR2A UBL3 TSHZ2 TINAGL1 IL6 PTP4A2 POPDC1 PEA15 LTBP3 RGS2 TUBB ST3GAL1 UBE2G2 C7orf25 PSME4 DDX24 SESTD1 TSR1 NR3C2 PPP2R5E HCAR2 SLC35A1 SH3PXD2A XPNPEP3 NECTIN3 H1-10 PLAAT1 FBLN2 ZBTB21 PCDH9 ARHGDIB UBE3C RHOXF1 FBXW7 INPP5B FAM217B PLEKHG6 PIP4P2 PKD2 KIF3B RBPMS2 MGAT3 ANKRD30A MED15 GADD45A PELP1 VLDLR WASF3 MINDY1 MRPL52 HLA-DPB1 MEF2C NRGN TDRD1 PTGDS ID3 PIR CARS1 GPLD1 NEDD4L XYLT1 ATP1B3 SMYD4 XAF1 GATB HSD17B13 ZNF471 ANKRA2 HLA-DMB DACH1 RASGRP3 MTOR GJA4 MAP1B C6orf141 TYW3 GNA11 RRAGD SYDE1 FTO PRPF40A CRACR2B PPM1H RBP1 GOLIM4 ABLIM1 GRIPAP1 DFFA PLOD2 SMARCC2 CELF1 TMEM268 ZNF189 DLL1 SAMD9L DCUN1D4 PRMT3
Column: pone.0053522.s004.xls-Female_SA_adjusted-SYMBOL

Genes (965): FAM111A CELF1 PRKCD SLC2A3 PLA2G7 MGAT3 BHMT2 NRGN TRAPPC3 HSD17B13 RAPGEF4 TTF1 VPS13A CEP68 KCNB1 LRRC37B PLEKHB2 HCAR3 CERT1 ZNF514 SLIT2 USP14 RFFL LRP5 ECPAS ENPP2 GNA12 B3GLCT MAPRE3 HOXC9 NRIP3 SRC JUNB PLPP1 AP2B1 KIAA0408 FLRT2 BMI1 ZNF318 TRIM38 PABIR2 AKR1C3 PML PRKAG1 EEF1E1 ZBTB40 CLSTN2 NAXE ARID5B GALK2 SFRP2 RGS3 POLR3A CSF3R MDK ZNF471 NFIX CHST3 EID2B IL6 PLEKHG6 LATS2 SMAP1 FZD4 RBP7 DDIT4 MAP3K6 XRCC2 CHURC1 ICAM3 SSTR2 GOLGA1 CDC42BPB CEP44 RPAP2 C2CD2 ZNF763 ENDOD1 PCDH7 DYRK2 RBM20 CLOCK TGFBRAP1 FBP1 CLEC3B WDR48 LIMCH1 TEX2 G3BP2 GOLIM4 ZNF426 WARS1 YY1 DCUN1D1 ARRDC2 USF1 RCAN2 PPID TUSC2 USP13 HTR2B SPRED1 PLAAT1 ANGPT2 BBX ANO3 CHD8 CCN2 CHCHD2 WNT11 CEBPG TDP1 BMP6 CCL15 SERPINB1 ITGB5 HOXA6 PRPF40A PLS3 FBLN2 ZNF827 EGFLAM IER2 ATG10 PCDH19 KIFBP IGSF1 OAF SIVA1 MTOR CXCL8 TWIST2 PGA3 SGK3 CDKN2B POLR2C TCF3 NFIL3 PSME4 PTPN4 WNK1 INHBB TERF2 CREB1 SUGP2 ABHD10 MSRB3 ZNF136 HCFC1R1 SOS1 ZNF415 RRM1 SESTD1 INPP5B SKP1 SOCS3 SYTL3 CDRT4 MRPL52 CAST FMC1 ZNF83 ZNF260 PCYOX1 MATK PECAM1 SH3D19 ADRM1 CCT6B SYDE1 APP FLT3LG TMEM178A GSTM5 SLC35A1 SDAD1 TAX1BP1 MAGEB2 NDST1 ERP44 IWS1 UBE2G2 KRIT1 NUP188 MFSD11 RAMP2 ATP1B3 SFRP4 CMKLR2 SPTBN1 ZNF641 DNAJB14 NFIC DDX17 SERTAD3 WDR73 MECOM ST3GAL1 GSDMA CARD8 MBD4 POPDC1 ZKSCAN1 ISG20L2 TSHZ1 SRGN CHMP2B PLAAT4 INF2 MPZL1 ARHGDIG MN1 AGRN CNOT7 PRICKLE1 GNG11 RGS5 SCIN ARID4B CARS1 SORBS2 TRIM52 MCM3 CRIPT CYP4V2 WFS1 DNALI1 RBFOX2 KLHL42 ZBTB16 RDX DPT UPF2 NTN4 ZUP1 RPL14 TPPP3 NT5DC1 GPR4 CCDC71 SNX19 MGP NBL1 IFT57 ARMC1 PCDH9 ATF3 LRRN2 PKN1 PCDH17 PTPRB NOSTRIN ZNF69 ZBTB33 MAP4K5 NPR3 COCH TTC14 TSR1 AKR7A2 MYL9 CD74 PRMT3 EML1 DTX1 APH1A SPIRE1 PDCD7 SAP18 DTNBP1 SEMA4B ABCA9 CORO1C ST3GAL5 ARL17A PTPRA TCF4 OSTM1 ALDH5A1 NAP1L1 PHLDB1 BLZF1 ZNF423 CITED4 DLL1 RBP1 EHHADH FKBP5 BAX AAMP RAB29 MAMDC2 ZNF394 STS TRAPPC9 FMO2 VPS13C TAF1 TJP1 TPM4 N4BP2L2 GALNT3 RNF149 DHX58 FAM234A SUSD2 CTSG TENT5C KIAA1671 SMAD7 ODF2 LEMD3 TTC19 ZFP91 PAAF1 CLMP ROBO4 WASHC5 LHCGR HMGA1 ARK2C ZNF462 IL15 ARHGEF6 GALNT15 LRRCC1 ARHGDIB ARL16 SPATA18 GPX7 TRIP10 ZNF160 ACAP1 FBXW7 SH3BP4 BARD1 CLEC4F HABP4 CCN5 WLS H1-10 RGN HLA-C CTSC TNPO1 GNG2 KCTD20 CEP112 COBLL1 PTGDS FCGR2A SRGAP1 CBFB CBX5 DNER ADAMTS1 NEDD9 LHX6 NQO2 ADO HLA-DQB1 TBC1D24 MINDY1 TOMM70 CSE1L AKR7A3 RXYLT1 PBX3 JUN NMNAT2 BST2 ENAH BCL7C QPRT NNT SMARCB1 EGR1 ARHGAP24 GUCY1A1 ZNF562 ZNF182 PEA15 HMGN5 RNF5 SEC62 PIP5K1C ACTG2 ING3 TUBA1A CXCL9 CCDC34 ID1 CRYZL1 XYLT1 GCOM1 MOSPD2 ZNF654 RC3H2 ACTR1B RPRD1A FBXW4 RPS26 MRAS ATP6V1B1 FMO1 ZNF565 UNKL IGF2 PRELP HEY1 GATAD2B ARF4 EXOC1 CCDC3 FOSB XAB2 TUBA1C SCARB1 NET1 FUT6 SLC35E1 ANKDD1A VEGFA PDCD2 SLC6A16 RNF170 SNX5 BCR ADCY1 CHMP4B ALCAM CYGB H4C3 TIMM22 ZFP36L2 KDM6B CILP LZTFL1 DUSP5 CTSZ DCSTAMP GPATCH4 DYRK1A UBL3 SAMD4B CXXC5 RYK MEF2C TUT1 RBPMS2 BTN3A3 CCDC191 ITGB1BP1 TNFSF15 GOLGA6B ZMYND11 NABP2 SLC40A1 SELE GDPD5 ARID5A SCUBE2 MICU1 PTH1R ELL2 UBXN2A PHLDA3 ZNF23 CES1 COX4I2 TRIM6 AXL OSBPL10 TYW3 KLHL18 AKAP12 KDSR RECK MEOX1 ABCG1 CCNL1 TFRC FBLN5 ZNF503 DSN1 SCRN1 FOXD4 RPS6KB1 ERAP2 PCED1B GSN DIP2C RBM12B NAV1 METTL5 ZC3H7A ZNF234 ABCA6 HDDC3 TIPARP TATDN3 RASGRP3 TRIB2 DHDDS SPIN1 ACSL5 MFHAS1 NAB1 CFAP74 FOXD4L1 APOD TOR3A ETFDH SOWAHC TFG PLAC9 PTGS2 LDOC1 EFEMP1 AKAP11 SON SPRY4 NR4A2 SNRNP200 CLDND2 PLCD3 MCL1 NFAT5 NCAPD2 MACROD1 RORA PGA5 NTN1 MYO1C SH3PXD2A PPP2R5E SQLE DMGDH CPT1B AP1G1 DSEL GNA11 TACC2 PKD2 DDX60 SLC29A1 ABCA7 TBX3 EPDR1 ZRANB2 SPOP KRTAP21-2 GPBAR1 FAAH HLA-F IL18RAP CXCL14 OGFOD1 NAPB CSF2RA ZNF589 SHROOM4 XPC LIPT1 EIF2AK2 ZBTB20 NMT2 GALNT4 CES2 NFKBIZ SLC35A3 TIPE1 RNASEH1 GNB4 RO60 PDE9A ZNF577 ANKRA2 PCGF1 ALKBH8 HOXB7 CTSF PIR AR TSC22D1 RHOQ SELENOW GBP4 RNASEL PTGER2 LRATD2 ELF2 CNTNAP3 BRWD1 SMARCC2 C1QTNF3 MPDZ SLC29A3 SCARA5 CDV3 ZNF91 MCM6 ZNF302 ZMAT3 PDGFB MARK1 HCAR2 GPR160 PFN2 EGR3 UBE3C PPM1K DNM1L FGF13 LEP PSMB8 TSHZ2 PPP1R14A IDH1 CD34 EIF5A TULP4 CLC ALDH4A1 ANXA7 CSNK1D BTG2 PSMD1 SCML1 CIAO1 SOCS4 NAMPT REEP5 ACTA2 PPM1H RHOBTB3 TPP2 ZBTB43 ASAP2 NUAK1 GOLGA8A OGA ISCU TRARG1 KIAA0040 ACAA2 JAM3 BTN3A1 NR5A2 CCDC121 BLCAP TAOK1 SLC5A6 DDX19A PHACTR3 SMYD4 WDFY1 PNPLA2 BSG PIP4P2 PAM PLXNB1 ABHD6 VAT1 DFFA PPARG BMP4 HOXC4 KPNA3 DMTN PPFIBP1 ASF1A ANKRD20A1 EML4 TLE5 GPC4 ZNF830 RGS2 PTP4A2 PELP1 FAR1 HLTF LBX1 PTTG1 TNFRSF21 LIMS1 EGR2 PLVAP DDR2 SPN HLA-DRB4 ESPNL GNB5 HLA-E SDCBP FAM53C CYLD ESYT2 ZBTB21 RRAGD ABCE1 KANK1 RAVER2 C2CD4B MAP4K3 CCN1 PCGF2 STON1 MYOC GLUL XAF1 MAPK8IP1 PLEKHA1 SHB GPS2 CHRNA5 GALM METTL21A SAMD9L GCLM TFIP11 AHCYL2 RAB6A SMG7 NDRG2 NR4A3 NR3C2 CPXM1 IFI44L WASF3 MBTD1 NEDD4L DDX24 AXIN2 THAP12 IQCN TGFBR3 POSTN GJA4 ZNF75D SIRAL2 MAT2A PTER CLIP2 ANKRD37 KIF3B TMEM131L HOOK2 DCUN1D4 NSL1 DBT ACTN4 NECTIN3 ABLIM1 PLAUR TUBB HLA-DOA NDRG3 SLC25A25 GPER1 SCPEP1 DIXDC1 PPP2R5A SPATA20 VPS13D PAQR3 C1QTNF5 PI3 MED15 SLFN13 LDLR CACHD1 PAMR1 ORC3 MAP1B PNPT1 IGFBP6 FOS POFUT1 OAS1 IL17RD TDRD1 PAFAH2 MYC SLC2A11 SYNJ2BP EDNRA PKP4 PNO1 TINAGL1 ARHGAP21 MTCP1 GATB VLDLR LRRFIP1 TSC22D3 ZNF324 CCDC77 RHOXF1 IMMP2L PPIG RGS16 ARHGAP20 GCA F2R PTGES FLNB STC2 TIPRL RUNDC1 GADD45A ANGPTL5 UPF3A HERC6 RHBDD2 KCNA5 HACD3 FEZ2 HYPK OPTN RHBDL2 SUPT16H SDHC ABTB3 TAF15 RAD23B UVRAG WDR82 SLC35B3 TPSAB1 NOX4 MAPT ADAM19 CPLX1 GABARAPL1 TNPO3 LMO4 SEMA3E LEPR AFF3 CDKN1A F2RL3 TUBB1 LIPE GBP5 SRFBP1 MRPL2 VHL ACAT1 CXCL10 PISD TCEA2 HLA-DQA1 TRPC4AP MOGAT1 TRIM13 LILRA3 PRPF31 YEATS4 XPNPEP3 LAMA2 NMB SMAP2 STXBP6 SNRK ITSN1 PACS1 CALD1 MAP3K7 RBPMS LAMA4 ANKRD30A STAT1 PMEPA1 MTRR DNAJA2 LTBP3 TERF1 CCL22 HES1 ATN1 AOX1 ZCRB1 GGPS1 SOBP PPP1R15A DDX18 SORBS1 CRACR2B PELI3 ATOH8 MAP3K11 GRIPAP1 IFIH1 ANKRD28 RASSF6 APCDD1 OSM KLHL5 CYBRD1 PGGHG ZNF148 IFNB1 ZFP36 DDX23 MPL TM4SF19 CREB3L2 LST1 LEPROT CHST7 NFX1 MCOLN3 ZNF385A HTRA1 STRN4 PDZD2 API5 DUSP19 RTL6 CWF19L2 CYP26B1 ZNF211 LHFPL2 NUDT14 BBS1 LRPPRC RBBP8 ATXN3 DACH1 KHDRBS3 ZNF275 FTO FYN PDE2A PHAX DUSP1 SMAD3 FCAR SLC46A3 ZNF189 NEK3 GPLD1 HLA-DMB TIMP3 LRBA UBD CDR2L KLF10 CYP2U1 ST7 STEAP1 MAGT1 LRP1B GAS2L2 MAF1 NR1D2 LMOD3 HLA-DPB1 TNFRSF10A PLOD2 NINJ2 CLIC6 ID3 CNTNAP3B
Column: pone.0053522.s004.xls-Female_SA_adjusted-ILMN_GENE

Paper: PMC3538588 (part 1 of 3)
